Source: Rummagene, which extracts columns of genes from supplementary tables. Genes are given as human symbols even where the study used another organism, and not in the table's order.

Genes (12): EIF4EBP1, ACTA2, IL7, HSPB1, CD40LG, AXIN1, STAMBP, EGF, SIRT2, IKBKG, PDGFB, PPBP
Column: NIHMS867769-supplement-2.docx-0-symbol

Genes (177): CFP, CXCL9, SELE, FABP4, LIF, CTSS, CNDP1, OSM, S1PR5, NRTN, CDCP1, BDNF, REN, TSLP, MNDA, LILRA3, THEMIS, GZMH, TNFSF14, CST5, GAL, SERPINC1, TNF, SLAMF1, C4BPB, CTSD, MYOCD, KLK6, MATK, MASP2, CXCL6, FLT3LG, NCAM2, RETN, PGLYRP2, OXT, PLG, RNASE6, CXCL11, CFHR1, CD40, TNFRSF9, CD6, TEAD1, HTR2C, PAQR6, GOT1, MBL2, GC, PON1, ALDOB, CCL11, CHN1, FAS, AP3B2, LTA, GABBR2, CLSTN1, PTGDS, TF, L1CAM, ARTN, CXCL10, AGRP, C8B, NCF2, CD160, CPN2, PRL, MLC1, CHI3L1, NPPB, OLFM1, HGF, CNTN1, VTN, PLP1, TNFRSF11B, KLK11, TNFSF11, CPB2, IKBKG, APCS, NSG2, RNASE3, INHBC, HABP2, CTSL, NCR3, A1BG, CXCL5, SPP2, APOA4, ADPRHL1, TRAF3IP3, CD5, XPNPEP2, TNFSF10, APOBR, ADA, IGFALS, AK5, WNT10B, TNFSF12, CCL3, GZMB, CCL4, SRC, LEP, CCL19, MAP6, SIRT2, PPBP, MB, CHL1, CD40LG, ANK2, PTPRZ1, CXCL16, SELL, CXCL1, CCL25, F9, CTNNA2, TGFA, APOH, PCDH7, PAPPA, GCA, AXIN1, CCL20, ACTA2, GRIA3, IL2RB, CYBB, IL4R, APLP1, SPON1, NCAM1, FHL2, CP, PTX3, CX3CL1, ITGB1BP2, CCL23, ITIH4, CCL28, RBP4, MPO, LST1, CD247, SYN1, S100B, STMN2, CRP, DNER, RYR2, SULT1A1, LILRB2, SV2B, KIR2DL2, NCR1, KITLG, HRG, PMCH, CSTB, HGFAC, LCAT, EGF, IL7R, CPN1, CD244, PTPRC, FCRL1, ATM, GAP43, TEK
Column: NIHMS867769-supplement-supp_table1.xlsx-Proteomics-abbreviation
Caption: 59% males, 41% females; 89% Caucasian; not recruited based on any specific phenotype (see **Supplementary Table 1**)

Paper: PMC5568837
